Paper: PMC7381744
Source: Rummagene, which extracts columns of genes from supplementary tables. Genes are given as human symbols even where the study used another organism, and not in the table's order.

Column: thnov10p7974s2.xlsx-Sheet1-SYMBOL
Caption: Supplementary table  Click here for additional data file
Genes (113): CES2, NCS1, TSC22D3, SFT2D2, MRRF, UBE2E2, TMED4, CDCA4, GLT8D2, SLC31A2, TGIF1, TALDO1, SRSF10, FSCN1, SOWAHC, CFDP1, MAPK3, SGSH, AP1S2, STARD3NL, HADH, RTN4, ADCK2, EIF5A2, PLD6, PRMT2, OSCP1, E2F4, CXXC5, MRPS6, TOLLIP, TMSB4X, HEMK2, PWP1, PPARG, SOX4, CDC25C, DNAJC9, SCARB2, SMARCD3, TENT5B, RHNO1, HTRA1, SUPT3H, SLC39A8, STAT3, ZCCHC17, CSNK1D, ME2, LSM1, SNAI2, RDH11, GPNMB, LHPP, MCM10, ACKR3, UBXN2A, PCID2, CASP2, MTMR9, WDR77, SRPK2, TIMP1, TIGD5, RBPJ, ST7, CD9, AMY1A, TMEM250, YWHAZ, MKNK2, NME1-NME2, NONO, WDR33, CHMP5, GNL3, PRRX2, POC1A, DBT, UGT2B7, CHURC1, ARL2BP, SCHIP1, DNAJB11, TM2D1, SMIM14, HSBP1, FAM120B, TMEM98, NDE1, OPTN, TAOK3, FANCL, BPHL, COX20, VAPA, TERF2IP, SYNGR1, BLOC1S5, COMMD10, TUSC3, CEP41, GPC4, ARPC1A, SDC4, B4GALT4, BCL2L2, ADARB1, IMMP2L, GGH, INSIG1, GUSB, ENTR1
